Paper: PMC10730931
Source: Rummagene, which extracts columns of genes from supplementary tables. Genes are given as human symbols even where the study used another organism, and not in the table's order.

Column: fvets-10-1282055.nxml--Gene_name
Caption: transcripts were up and downregulated in the T group compared to the C group (**Table 5**)  Significantly differentially expressed genes in the liver samples of calves at 60 d of the experimental periodDDIT4GSTT4IL1BTATDUSP6NOCTFOSBSPRY3LURAP1LMID1IP1OSGIN1ARHGEF26DUSP1FHITSTK39RGS1COBLTFAP4RPH3ALIDNKRNF39IGFBP5
Genes (22): ARHGEF26 COBL DDIT4 DUSP1 DUSP6 FHIT FOSB GSTT4 IDNK IGFBP5 IL1B LURAP1L MID1IP1 NOCT OSGIN1 RGS1 RNF39 RPH3AL SPRY3 STK39 TAT TFAP4
